Paper: PMC7677226 (part 1 of 2)
Source: Rummagene, which extracts columns of genes from supplementary tables. Genes are given as human symbols even where the study used another organism, and not in the table's order.

Column: NIHMS1614116-supplement-1614116_SuppTable4.xlsx-dTE_of_CLIPped_ISG-ENSEMBL_ID; NIHMS1614116-supplement-1614116_SuppTable4.xlsx-dTE_of_CLIPped_ISG-Gene_Symbol
Caption: translation of most unbound mRNAs was largely unchanged (Fig. 5a-b, Extended Data Fig. 7a, **Supplemental Table 4**)
Genes (73): ADAR, ALDH1A1, B4GALT5, BAG1, C1S, CD38, CEACAM1, CNP, DTX3L, EHD4, EIF2AK2, ELF1, EPAS1, EXT1, FNDC3B, GALNT2, GLRX, HELZ2, IFI16, IFI35, IFI44, IFIT1, IFIT2, IFIT3, IFNGR1, IGFBP2, IL6ST, IRF1, LAMP3, LIPA, MAP3K14, MASTL, MCL1, MLKL, MYD88, NAMPT, NFE2L3, NT5C3A, OAS1, OASL, OPTN, PARP12, PARP14, PARP9, PDGFRL, PLIN2, PLSCR1, PMAIP1, PML, PNPT1, PRKD2, PTMA, RBM25, RIGI, RNF213, RPL22, RSAD2, SAMD9, SCARB2, SERPINE1, SPSB1, SPTLC2, STAT1, SUN2, TAPBP, TDRD7, TENT5A, TNFAIP3, TNFSF10, TRIM14, TRIM22, TRIM5, WARS1

Column: NIHMS1614116-supplement-1614116_SuppTable5.xlsx-Pause_analysis_of_infected_cell-gene
Caption: sites with log2 fold change of at least 0.58 under both comparisons were considered (**Supplementary Table 5**)
Genes (1682): AARS1, ABCC1, ABCC3, ABHD2, ABHD4, ACADVL, ACAT1, ACLY, ACOT13, ACP1, ACSL3, ACTB, ACTG1, ACTN1, ACTN4, ACTR2, ACTR3, ADAM10, ADAM9, ADAR, ADGRG1, ADH5, ADI1, ADM, ADRM1, AGFG1, AGR2, AGTRAP, AHCY, AHSA1, AIMP2, AK2, AKAP12, AKR1B1, AKR1B10, AKR1C1, AKR1C2, AKR1C3, ALCAM, ALDH1A1, ALDH2, ALDH3A1, ALDH3A2, ALDH3B1, ALDOA, ALYREF, AMIGO2, ANAPC11, ANAPC16, ANP32A, ANP32B, ANTXR1, ANXA1, ANXA11, ANXA2, ANXA3, ANXA4, ANXA5, ANXA7, AP1S1, AP2B1, AP2M1, AP2S1, APEX1, API5, APLP2, APMAP, APOBEC3C, APOC1, APOL1, APOL6, APP, APRT, ARCN1, AREG, ARF1, ARF3, ARF4, ARF5, ARF6, ARHGDIA, ARL1, ARL2, ARL6IP1, ARL6IP5, ARL8B, ARPC1B, ARPC2, ARPC3, ARPC4, ARPC5, ARPP19, ASAH1, ASNS, ASPH, ATAD1, ATF3, ATF4, ATIC, ATOX1, ATP1A1, ATP1B1, ATP1B3, ATP2A2, ATP5F1A, ATP5F1B, ATP5F1C, ATP5F1D, ATP5F1E, ATP5IF1, ATP5MC1, ATP5MC2, ATP5MC3, ATP5ME, ATP5MF, ATP5MG, ATP5MJ, ATP5MK, ATP5PB, ATP5PD, ATP5PF, ATP5PO, ATP6AP1, ATP6AP2, ATP6V0B, ATP6V0D1, ATP6V0E1, ATP6V1E1, ATP6V1F, ATP6V1G1, ATRAID, ATXN10, AURKAIP1, AVPI1, AXL, B2M, B4GALT1, BANF1, BASP1, BAX, BCAP31, BEX3, BHLHE40, BIRC5, BLOC1S1, BLVRA, BLVRB, BNIP3, BNIP3L, BRI3, BRK1, BSG, BTF3, BTF3L4, BTG1, BUB3, BUD23, BUD31, BZW1, C11orf58, C12orf57, C14orf119, C19orf33, C19orf53, C1QBP, C1R, C1S, C1orf122, C5orf15, CA12, CACYBP, CALCOCO2, CALD1, CALM1, CALM2, CALM3, CALR, CALU, CANX, CAP1, CAPN1, CAPN2, CAPNS1, CAPRIN1, CAPZA1, CAPZA2, CAPZB, CARHSP1, CAST, CAV1, CAV2, CAVIN1, CBR1, CBX1, CBX3, CBX5, CCDC47, CCDC86, CCL2, CCN1, CCN2, CCNB1, CCNB2, CCND1, CCND3, CCT2, CCT3, CCT4, CCT5, CCT6A, CCT7, CCT8, CD151, CD164, CD38, CD44, CD46, CD47, CD55, CD59, CD63, CD81, CD9, CDC123, CDC20, CDC25B, CDC37, CDC42, CDC42SE1, CDC42SE2, CDC50A, CDK1, CDK4, CDKN1A, CDV3, CEBPG, CEBPZOS, CENPX, CERS2, CETN2, CFD, CFL1, CFL2, CHCHD1, CHCHD10, CHCHD2, CHCHD3, CHMP2A, CHMP2B, CHMP4B, CHMP5, CHP1, CHTOP, CHURC1, CIAO2B, CIB1, CISD1, CISD2, CKAP4, CKS1B, CKS2, CLDN1, CLDN2, CLIC1, CLIC4, CLNS1A, CLPTM1, CLTA, CLTC, CLU, CMC1, CMIP, CNBP, CNDP2, CNIH1, CNIH4, CNN2, CNN3, CNP, CNPY2, CNTN1, COA3, COA4, COL18A1, COMMD3, COMMD4, COMT, COPB1, COPE, COPS3, COPS6, COPS8, COPZ1, CORO1C, COTL1, COX14, COX16, COX17, COX4I1, COX5A, COX5B, COX6A1, COX6B1, COX6C, COX7A2, COX7A2L, COX7B, COX7C, COX8A, COXFA4, COXFA4L3, CPLX2, CREG1, CRIM1, CRIPT, CRTAP, CS, CSE1L, CSF1, CSNK1A1, CSNK2A1, CSRP1, CST3, CSTB, CTNNA1, CTNNB1, CTPS1, CTSA, CTSB, CTSD, CTSL, CTSS, CTSZ, CTTN, CUTA, CXCL1, CXCL5, CYB5A, CYB5B, CYB5R3, CYBA, CYBRD1, CYC1, CYCS, CYP24A1, CYP51A1, CYSTM1, DAD1, DAP3, DAZAP2, DCAF7, DCBLD2, DCTN2, DCTPP1, DDB1, DDIT4, DDOST, DDRGK1, DDTL, DDX1, DDX17, DDX21, DDX39B, DDX3X, DDX5, DDX6, DEGS1, DEK, DENR, DERL1, DERL2, DGUOK, DHFR, DHRS3, DHX9, DKC1, DKK1, DLD, DLST, DMAC1, DNAJA1, DNAJA2, DNAJB1, DNAJB6, DNAJC8, DNPH1, DPM1, DPM3, DPY30, DPYSL2, DRAP1, DSG2, DSTN, DTD1, DTX3L, DTYMK, DUSP1, DUSP4, DUSP5, DUT, DYNLL1, DYNLRB1, DYNLT1, EBNA1BP2, EBP, ECH1, ECHS1, ECI1, EDF1, EDN1, EEF1A1, EEF1A2, EEF1B2, EEF1D, EFHD2, EFNA1, EGFR, EHD2, EIF1, EIF1AX, EIF1B, EIF2AK2, EIF2S1, EIF2S2, EIF2S3, EIF3B, EIF3C, EIF3CL, EIF3D, EIF3E, EIF3F, EIF3H, EIF3I, EIF3J, EIF3K, EIF3L, EIF3M, EIF4A1, EIF4A3, EIF4B, EIF4EBP1, EIF4G2, EIF4H, EIF5, EIF5A, EIF6, ELAVL1, ELF3, ELOB, ELOC, ELOVL1, ELOVL5, EMC10, EMC3, EMC4, EMC6, EMC7, EMD, EMP3, ENO1, ENO2, ENY2, EPAS1, EPDR1, EPHX1, EREG, ERGIC1, ERGIC3, ERH, ERP29, ERP44, ERVK3-1, ESD, ETF1, ETFA, ETS2, EWSR1, EXOSC4, EZR, F2RL1, FABP5, FADD, FADS1, FADS2, FAF2, FAM162A, FAM50A, FAU, FBL, FDFT1, FDPS, FEN1, FH, FKBP2, FKBP3, FKBP4, FKBP9, FLNA, FLNB, FOSL2, FSCN1, FSTL1, FSTL3, FTL, FUBP1, FUS, FXYD5, G3BP1, G3BP2, G6PC3, G6PD, GABARAP, GABARAPL2, GADD45A, GADD45B, GADD45GIP1, GALNT2, GANAB, GAPDH, GARS1, GCLM, GCNT3, GCSH, GDF15, GDI2, GEMIN7, GFPT1, GGH, GHITM, GINS1, GIPC1, GJA1, GLA, GLO1, GLRX, GLRX3, GLS, GLUD1, GMPS, GNAI1, GNAI3, GNB1, GNB2, GNG11, GNG12, GNG5, GNPDA1, GNS, GOLGA7, GOLT1B, GORASP2, GOT2, GPAA1, GPC1, GPI, GPRC5A, GPS1, GPX2, GPX8, GRB2, GRHPR, GRINA, GRN, GSPT1, GSR, GSTK1, GSTO1, GSTP1, GTF2A2, H2AC6, H2AJ, H2AX, H2AZ1, H2AZ2, H2BC18, H2BC4, H2BC5, H3-3A, H3-3B, H4C16, H4C8, HACD3, HADHB, HAVCR1, HCFC1R1, HDGF, HERC5, HERPUD1, HEXA, HEXB, HIF1A, HIGD1A, HIGD2A, HINT1, HINT2, HM13, HMGA1, HMGB1, HMGB2, HMGB3, HMGN1, HMGN2, HMOX1, HNRNPA1, HNRNPA2B1, HNRNPA3, HNRNPAB, HNRNPC, HNRNPD, HNRNPDL, HNRNPF, HNRNPH1, HNRNPH2, HNRNPH3, HNRNPK, HNRNPL, HNRNPM, HNRNPR, HNRNPU, HNRNPUL1, HPRT1, HSD17B10, HSD17B11, HSD17B12, HSP90AA1, HSP90AB1, HSP90B1, HSPA1A, HSPA4, HSPA5, HSPA8, HSPA9, HSPB1, HSPBP1, HSPD1, HSPE1, HTATIP2, IAH1, ID1, ID2, ID3, IDH1, IDH3A, IER2, IER3, IER3IP1, IFI27, IFI35, IFI6, IFIT1, IFIT2, IFIT3, IFIT5, IFITM1, IFITM2, IFITM3, IGFBP2, IGFBP3, IGFBP4, IGFBP6, IGFBP7, IL18, ILF2, ILF3, IMMT, IMP3, IMPDH2, INSL4, IPO7, IRF1, IRF2BP2, IRF9, ISG15, ISG20, IST1, ITGA3, ITGAV, ITGB1, ITGB5, ITM2B, ITM2C, ITPA, JAGN1, JKAMP, JPT1, JPT2, JUP, KARS1, KDELR1, KDELR2, KGD4, KHDRBS1, KLF6, KPNA2, KPNA4, KPNB1, KRT18, KRT7, KRT8, KRT80, KRTCAP2, KYNU, LACTB2, LAMB1, LAMP1, LAMP2, LAMTOR2, LAMTOR5, LAP3, LAPTM4A, LAPTM4B, LASP1, LBH, LDHA, LDHB, LEPROT, LEPROTL1, LGALS1, LGALS3, LGALS3BP, LGMN, LIPA, LITAF, LLPH, LMAN1, LMAN2, LMNA, LMNB1, LOXL2, LRP10, LRPAP1, LRPPRC, LRRC59, LSM12, LSM14A, LSM3, LSM7, LSM8, LTAP1, LTBR, LY6E, M6PR, MACROH2A1, MAD2L1, MAFK, MAGED2, MAGOH, MAGOHB, MAGT1, MALL, MANBAL, MANF, MAP1B, MAPK1IP1L, MAPRE1, MARCKSL1, MARS1, MAT2A, MAT2B, MATR3, MBNL1, MBOAT7, MCFD2, MCL1, MCM4, MCM5, MCM7, MCTS1, MDH1, MDH2, ME1, MED10, MED29, MESD, MET, METAP2, MFF, MFGE8, MGST1, MGST2, MGST3, MICOS13, MID1IP1, MISP, MLEC, MLF2, MLLT11, MLPH, MMADHC, MMP7, MOB1A, MOB4, MORF4L1, MORF4L2, MPC2, MPDU1, MPST, MPZL1, MRFAP1, MRFAP1L1, MRPL12, MRPL13, MRPL14, MRPL15, MRPL17, MRPL18, MRPL19, MRPL22, MRPL24, MRPL27, MRPL28, MRPL32, MRPL33, MRPL34, MRPL36, MRPL40, MRPL41, MRPL49, MRPL51, MRPL52, MRPL53, MRPL57, MRPL58, MRPS11, MRPS12, MRPS16, MRPS17, MRPS18B, MRPS18C, MRPS2, MRPS23, MRPS26, MRPS28, MRPS33, MRPS34, MRPS35, MRPS6, MRPS7, MRTO4, MSC, MSMO1, MSN, MT1A, MT2A, MTCH2, MTHFD1, MTHFD2, MTPN, MVP, MX1, MYADM, MYC, MYD88, MYDGF, MYH9, MYL12A, MYL12B, MYL6, MYO1B, MYO1C, MYO1E, MZT2A, MZT2B, NAA10, NAA20, NAA50, NAMPT, NAP1L1, NAPA, NARS1, NAXE, NBDY, NDFIP1, NDUFA1, NDUFA10, NDUFA11, NDUFA12, NDUFA2, NDUFA3, NDUFA5, NDUFA6, NDUFA7, NDUFA8, NDUFA9, NDUFAB1, NDUFAF3, NDUFB1, NDUFB10, NDUFB11, NDUFB2, NDUFB3, NDUFB4, NDUFB5, NDUFB6, NDUFB7, NDUFC1, NDUFC2, NDUFS2, NDUFS3, NDUFS4, NDUFS5, NDUFS7, NDUFS8, NDUFV1, NDUFV2, NECTIN2, NEDD8, NENF, NFE2L1, NFE2L2, NFKBIA, NHP2, NIBAN2, NICOL1, NIP7, NIPSNAP2, NIT2, NME1, NME2, NMI, NMT1, NNMT, NOL7, NOLC1, NOMO1, NOMO3, NONO, NOP10, NOP53, NOP56, NOP58, NPC1, NPEPPS, NPM1, NPTN, NQO1, NRBP1, NRP1, NRSN2, NSA2, NSFL1C, NT5C2, NT5C3A, NTMT1, NTPCR, NTS, NUB1, NUCB1, NUCKS1, NUCLEOLIN, NUDC, NUDT1, NUDT21, NUDT5, NUSAP1, NUTF2, OAS1, OAS2, OAS3, OASL, OAZ1, OCIAD1, OCIAD2, OLA1, OPTN, ORMDL2, OS9, OSMR, OST4, OSTC, OTUB1, OXA1L, P4HB, PA2G4, PABPC1, PABPN1, PAFAH1B1, PAFAH1B2, PAFAH1B3, PAICS, PAIP2, PARK7, PARP14, PAWR, PBK, PCBD1, PCBP2, PCED1B, PCLAF, PCMT1, PCNA, PCNP, PCYOX1, PDAP1, PDCD5, PDCD6, PDCD6IP, PDHA1, PDIA3, PDIA4, PDIA6, PDLIM1, PDLIM5, PEA15, PEBP1, PEPD, PERP, PFDN1, PFDN2, PFDN4, PFDN5, PFDN6, PFKFB3, PFKP, PFN1, PFN2, PGAM1, PGD, PGK1, PGLS, PGRMC1, PGRMC2, PHB1, PHB2, PHLDA1, PHLDA3, PHPT1, PIN1, PIN4, PKM, PLAAT3, PLAAT4, PLAU, PLAUR, PLD3, PLK1, PLK2, PLOD2, PLP2, PLPP2, PLS3, PLSCR1, PMEPA1, PMP22, PNO1, PNP, PNPT1, PNRC1, POLD4, POLR2C, POLR2E, POLR2G, POLR2I, POLR2K, POLR2L, POMP, PON2, POP4, POR, PPA1, PPDPF, PPIA, PPIB, PPIF, PPM1G, PPP1CA, PPP1CB, PPP1R15A, PPP2CA, PPP2R1A, PPP2R2A, PPP3R1, PPP4C, PPT1, PRDX1, PRDX3, PRDX4, PRDX5, PRDX6, PRELID1, PRELID3B, PRKAR1A, PRKCSH, PRMT1, PRNP, PROCR, PRPF19, PRR13, PRSS23, PSAP, PSAT1, PSENEN, PSMA1, PSMA2, PSMA3, PSMA4, PSMA5, PSMA7, PSMB1, PSMB10, PSMB2, PSMB4, PSMB5, PSMB6, PSMB7, PSMB8, PSMB9, PSMC1, PSMC2, PSMC3, PSMC4, PSMC5, PSMC6, PSMD10, PSMD11, PSMD12, PSMD13, PSMD14, PSMD2, PSMD3, PSMD4, PSMD7, PSMD8, PSMD9, PSME1, PSME2, PSME3, PSMF1, PTBP1, PTGES, PTGES3, PTGR1, PTMS, PTOV1, PTP4A1, PTPA, PTRH2, PTTG1, PTTG1IP, PUF60, PVR, PYGB, QKI, RAB10, RAB11A, RAB11B, RAB13, RAB14, RAB18, RAB1A, RAB1B, RAB21, RAB2A, RAB34, RAB5A, RAB5C, RAB5IF, RAB7A, RABAC1, RAC1, RACK1, RAD21, RAD23B, RAE1, RALY, RAMAC, RAN, RAP1B, RARS1, RBBP4, RBBP7, RBIS, RBM4, RBM42, RBMX, RBMXL1, RCN1, RCN2, RDH11, RDX, REEP5, RER1, REXO2, RFK, RHEB, RHOA, RHOC, RIGI, RNASEH2A, RND3, RNF114, RNF181, RNF187, RNH1, RNPEP, RNPS1, ROMO1, RPA1, RPA3, RPE, RPL10, RPL10A, RPL11, RPL12, RPL13, RPL13A, RPL14, RPL15, RPL17, RPL18, RPL18A, RPL19, RPL22, RPL22L1, RPL23, RPL23A, RPL24, RPL26, RPL26L1, RPL27, RPL27A, RPL28, RPL29, RPL3, RPL30, RPL31, RPL32, RPL34, RPL35, RPL35A, RPL36, RPL36A, RPL36AL, RPL37, RPL37A, RPL38, RPL39, RPL39L, RPL4, RPL5, RPL6, RPL7, RPL7A, RPL7L1, RPL8, RPL9, RPLP0, RPLP1, RPLP2, RPN1, RPN2, RPS10, RPS11, RPS12, RPS13, RPS14, RPS15, RPS15A, RPS16, RPS18, RPS19, RPS2, RPS20, RPS21, RPS23, RPS24, RPS25, RPS26, RPS27, RPS27A, RPS27L, RPS28, RPS3, RPS3A, RPS4X, RPS4Y1, RPS5, RPS6, RPS7, RPS8, RPS9, RPSA, RRM2, RSL1D1, RSL24D1, RSU1, RTF2, RTRAF, RUVBL2, S100A10, S100A11, S100A13, S100A16, S100A4, S100A6, S100P, SAE1, SAMHD1, SAP18, SAR1A, SARAF, SARS1, SBDS, SCAMP1, SCAMP4, SCAND1, SCARB1, SCARB2, SCCPDH, SCD, SDC1, SDCBP, SDHA, SDHB, SDHC, SDHD, SEC11A, SEC13, SEC61A1, SEC61B, SEC61G, SEC62, SELENOF, SELENOS, SEPTIN2, SEPTIN7, SERBP1, SERINC1, SERINC3, SERPINB1, SERPINE1, SERPINE2, SERPINH1, SET, SF1, SF3B2, SF3B4, SF3B6, SFPQ, SFT2D2, SFXN1, SH3BGRL, SH3BGRL3, SHISA5, SHMT2, SIGMAR1, SIK1, SINHCAF, SIVA1, SKP1, SLC16A3, SLC1A5, SLC25A3, SLC25A5, SLC25A6, SLC27A2, SLC2A1, SLC35F6, SLC38A1, SLC38A2, SLC39A1, SLC39A14, SLC3A2, SLC6A6, SLC7A11, SLC7A5, SMAD3, SMIM14, SMIM26, SMN1, SMN2, SMOX, SMS, SMU1, SND1, SNORC, SNRNP70, SNRPA, SNRPB, SNRPB2, SNRPC, SNRPD1, SNRPD2, SNRPD3, SNRPE, SNRPF, SNRPG, SNU13, SNX12, SNX17, SNX3, SNX5, SNX6, SOD1, SPATS2L, SPCS1, SPCS2, SPCS3, SPINT2, SPP1, SPR, SPTBN1, SPTSSA, SQOR, SQSTM1, SRC, SREBF1, SRGN, SRI, SRP14, SRP19, SRP54, SRP9, SRSF1, SRSF10, SRSF2, SRSF3, SRSF5, SRSF6, SRSF7, SRSF9, SRXN1, SSB, SSBP1, SSNA1, SSR1, SSR2, SSR3, SSR4, SSRP1, ST13, STAT1, STAT3, STC2, STIP1, STMN1, STMP1, STOM, STOML2, STRAP, STT3A, STT3B, SUB1, SUMF2, SUMO1, SUMO2, SUPT4H1, SURF4, SYAP1, SYNCRIP, SYNGR2, SYPL1, TAGLN2, TALDO1, TAP1, TAP2, TAPBP, TARDBP, TARS1, TAX1BP1, TBCB, TCEA1, TCEAL9, TCP1, TECR, TFAM, TFG, TFPI, TFPI2, TFRC, TGFB2, TGFBI, TGIF1, TGM2, TGOLN2, TIMM10, TIMM13, TIMM17A, TIMM50, TIMM9, TIMP1, TIMP2, TK1, TKT, TM4SF1, TM9SF2, TM9SF3, TMA7, TMBIM6, TMCO1, TMED10, TMED2, TMED3, TMED4, TMED7, TMED9, TMEM106B, TMEM109, TMEM123, TMEM147, TMEM14C, TMEM165, TMEM167A, TMEM179B, TMEM205, TMEM248, TMEM256, TMEM33, TMEM43, TMEM50A, TMEM59, TMEM9, TMEM97, TMOD3, TMPO, TMSB10, TMSB4X, TMSB4Y, TMX1, TMX2, TNFAIP2, TNFRSF10B, TNFRSF12A, TNFRSF1A, TNPO1, TOB1, TOMM20, TOMM22, TOMM40, TOMM7, TOP2A, TP53, TP53I3, TPBG, TPD52L2, TPI1, TPM1, TPM2, TPM3, TPM4, TPT1, TRA2A, TRA2B, TRAM1, TRAPPC1, TRIB3, TRIM16, TRIM25, TRIM28, TRIR, TRMT112, TSEN34, TSG101, TSKU, TSN, TSNAX, TSPAN14, TSPAN3, TSPAN4, TSPAN6, TSPO, TST, TUBA1A, TUBA1B, TUBA1C, TUBA4A, TUBB, TUBB2A, TUBB2B, TUBB3, TUBB4B, TUBB6, TUBG1, TUFM, TUSC3, TWF1, TXN, TXNDC17, TXNDC5, TXNL1, TXNRD1, TYMS, U2AF1, U2AF2, UBA1, UBA2, UBA52, UBB, UBC, UBE2A, UBE2B, UBE2C, UBE2D2, UBE2D3, UBE2E1, UBE2G1, UBE2H, UBE2I, UBE2K, UBE2L6, UBE2M, UBE2R2, UBE2S, UBE2T, UBE2V1, UBE2V2, UBE2Z, UBL5, UBLCP1, UBQLN1, UCHL1, UCK2, UFM1, UGCG, UGDH, UGP2, UNC50, UNG, UQCC3, UQCR10, UQCRB, UQCRC1, UQCRC2, UQCRFS1, UQCRH, UQCRQ, USP14, USP18, USP22, UTP18, UXT, VAMP3, VAPA, VASP, VAT1, VBP1, VCL, VCP, VDAC1, VDAC2, VDAC3, VIM, VMA21, VMP1, VPS25, VPS26A, VPS29, VPS35, WARS1, WBP2, WDR1, WDR83OS, WWTR1, XBP1, XPO1, XRCC5, XRCC6, XRN2, YARS1, YBX1, YBX3, YIF1B, YIPF4, YIPF5, YPEL5, YWHAB, YWHAE, YWHAG, YWHAH, YWHAQ, YWHAZ, YY1, ZC3H15, ZFAND5, ZFAND6, ZFP36L1, ZMAT2, ZMPSTE24, ZNF207, ZNF706, ZNHIT1, ZYX

Column: NIHMS1614116-supplement-1614116_SuppTable3.xlsx-IFIT2_CLIP-gene
Caption: with 1804 specific binding sites in 1247 mRNAs (Fig. 3a, Extended Data Fig. 4a-c, **Supplemental Table 3**)
Genes (1237): ABCC2, ABCD3, ABHD2, ABHD3, ABHD4, ABL2, ACLY, ACP2, ACSL3, ACSL4, ACSS1, ACVR1B, ADAM10, ADAM15, ADAM17, ADAR, ADGRG6, ADGRL2, ADIPOR1, ADIPOR2, ADNP, ADPGK, AFF1, AGA, AGFG2, AGPAT1, AGPAT5, AHCYL1, AHCYL2, AIDA, AIG1, AK2, AK3, AK6, AKAP9, AKIRIN2, AKR1B1, AKR1C1, AKR1C2, AKR1C3, ALCAM, ALDH1A1, ALDH3B1, ALG2, AMFR, AMIGO2, ANAPC5, ANKIB1, ANO5, ANO6, ANTXR1, ANXA2, ANXA4, AP1G1, AP3S2, AP4E1, API5, APLP2, APMAP, AR, ARCN1, ARF3, ARFGEF3, ARHGAP18, ARHGAP35, ARHGEF10, ARHGEF12, ARHGEF28, ARID5B, ARIH1, ARL4A, ARL4C, ARL5B, ARL6IP1, ARPC2, ARPC3, ARPP19, ARRDC3, ARSB, ASAH1, ASAP1, ASPH, ATAD1, ATF2, ATG16L1, ATG4B, ATL2, ATL3, ATM, ATP10A, ATP13A2, ATP1B1, ATP1B3, ATP2A2, ATP2B1, ATP5MC2, ATP5MC3, ATP5MJ, ATP5PB, ATP5PD, ATP6AP2, ATP6V0E1, ATP6V1C1, ATP6V1H, ATRN, B4GALT4, B4GALT5, BAG1, BBC3, BBX, BCAR3, BCL2L1, BCL2L13, BCL9L, BET1L, BICC1, BIRC2, BIRC6, BKGD, BLTP2, BMP2, BMPR1A, BMPR2, BOD1, BPNT2, BRI3, BSCL2, BTC, BZW1, C12orf57, C17orf67, C19orf12, C1GALT1C1, C1RL, C1S, C3, C5orf15, CA12, CAB39, CALCOCO2, CALD1, CALM1, CALU, CAMSAP1, CAMSAP2, CANT1, CANX, CAPN7, CAPRIN1, CAPZA1, CAPZA2, CAST, CAV1, CCDC47, CCNK, CCPG1, CCT5, CD302, CD38, CD44, CD46, CD47, CD55, CD59, CD99L2, CDC123, CDC23, CDC25B, CDC27, CDC42, CDC42EP4, CDC42SE2, CDC50A, CDK7, CDKN1B, CDKN3, CDS2, CDYL, CEACAM1, CEBPZOS, CEMIP2, CEP350, CEP41, CERS6, CFB, CFH, CFL1, CFL2, CHD2, CHD9, CHMP2B, CHP1, CHRAC1, CIRBP, CIT, CLDN1, CLDN12, CLIC4, CLMN, CLTC, CMTM6, CNIH1, CNIH4, CNOT6, CNP, CNTN1, COL4A2, COL5A1, COL5A2, COL7A1, COPB1, COPB2, COQ10B, COX20, COX4I1, COX6A1, COX6C, COX7B, COX8A, COXFA4, CP, CPD, CPEB4, CPS1, CPSF3, CREBL2, CREM, CRIM1, CRIPT, CRTAP, CSDE1, CSGALNACT1, CSNK1A1, CSNK2A1, CTBS, CTC1, CTDSP2, CTNND1, CTSA, CTSB, CTSS, CUL3, CUL4B, CXCL5, CXCL8, CYB5B, CYBRD1, CYCS, CYP24A1, CYP51A1, DAPK1, DCAF10, DCAF12, DCAF8, DCBLD2, DDB1, DDHD2, DDX17, DDX19A, DDX3Y, DDX42, DEGS1, DEK, DENND4C, DENR, DERL1, DHFR2, DHRS3, DHRS7, DKK1, DKK3, DLGAP5, DMAC1, DMPK, DMXL1, DNAJA1, DNAJA2, DNAJB11, DNAJC10, DNAJC22, DNAJC25, DNAJC3, DNTTIP1, DPY19L1, DPY19L4, DPYSL2, DSG2, DSP, DTX3L, DUSP3, DUSP4, DYM, DYNC1LI1, DYRK1A, ECT2, EDEM1, EDEM2, EDEM3, EEA1, EEF1A1, EEF1D, EEIG2, EFNA5, EFR3A, EGFR, EHD4, EIF1, EIF2A, EIF2AK2, EIF2AK3, EIF2B1, EIF2S3, EIF3E, EIF4A1, EIF4A2, EIF4G1, EIF4G2, EIF4H, ELF1, ELK4, ELL2, ELMOD2, ELOVL2, ELOVL5, ELOVL6, ELOVL7, EMC7, ENAH, ENDOD1, EP300, EPAS1, EPDR1, EPHA2, EPRS1, ERAP1, ERC1, ERCC4, ERGIC2, ERGIC3, ERLEC1, ERLIN2, ERMP1, ERN1, ERO1A, ERRFI1, ESCO1, ESYT2, ETNK1, EVA1C, EXT1, EYA4, F2R, F2RL1, FABP5, FADS1, FAF2, FAM107B, FAM117B, FAM120A, FAM162A, FAM168B, FAM3C, FAM91A1, FBXO11, FDPS, FEM1C, FERMT1, FH, FHIP2A, FKBP5, FKBP7, FKBP9, FLNA, FLNB, FMNL2, FMR1, FN1, FNDC3B, FOSL2, FOXK2, FOXO3, FRMD3, FSCN1, FSTL1, FTH1, FUCA2, FXR1, FZD6, G3BP2, GAB1, GABRA5, GABRB3, GALNT1, GALNT2, GALNT7, GARRE1, GBP1, GCLC, GCNT2, GCNT3, GDF15, GGPS1, GJA1, GLCE, GLG1, GLRX, GLS, GMFB, GNA13, GNAQ, GNB4, GNG11, GNG12, GOLIM4, GOLM2, GOLT1B, GOSR1, GPAA1, GPR107, GPR137B, GPRC5A, GRINA, GRWD1, GSK3B, GSPT1, GSR, GXYLT1, GYG2, H2AC6, H2BC18, H2BC4, H2BC5, H3-3B, HAS2, HAVCR1, HDGFL3, HECTD1, HELZ2, HERPUD1, HERPUD2, HEXA, HFE, HHEX, HIGD1A, HIPK2, HKDC1, HMGB3, HNRNPA1, HNRNPA2B1, HNRNPA3, HNRNPF, HNRNPH1, HNRNPK, HPGD, HS6ST1, HSBP1, HSD17B12, HSP90AA1, HSP90AB1, HSP90B1, HSPA13, HSPA5, HSPA8, HSPE1, HTATIP2, HUWE1, HYAL2, IARS1, IARS2, ICE1, ICMT, ID3, IDE, IDH1, IDI1, IDS, IER3IP1, IFI16, IFI35, IFI44, IFI44L, IFIT1, IFIT2, IFIT3, IFNGR1, IFT74, IGF1R, IGF2R, IGFBP1, IGFBP2, IGFBP3, IL1RAP, IL6ST, ILRUN, INSIG1, INSL4, IPO7, IQGAP1, IREB2, IRF1, IRS1, IRS2, IST1, ITGA2, ITGA3, ITGA6, ITGAV, ITGB1, ITM2C, ITPR2, JADE3, JAG1, JKAMP, KDELR2, KDM2A, KDM4C, KDM5A, KDM5B, KDSR, KIF11, KIF23, KLC1, KLF13, KLF16, KLF6, KMT2A, KNOP1, KPNA6, KPNB1, KRCC1, KRT10, KRT18, KRT81, KRT86, KYNU, LACTB, LAMA5, LAMB1, LAMP2, LAMP3, LAMTOR4, LAMTOR5, LAPTM4A, LARP4B, LBH, LBR, LDHA, LDHB, LENG8, LGR4, LGSN, LHFPL2, LIFR, LIMCH1, LIMS1, LIPA, LLGL2, LMAN1, LMBR1, LMBRD2, LMO7, LNPEP, LPAR1, LPCAT1, LPGAT1, LPIN1, LPP, LRP11, LRP12, LRP6, LRP8, LRPPRC, LRRC58, LRRC8C, LSM14A, LUC7L3, LXN, M6PR, MAGT1, MAML3, MAN2A2, MAP1B, MAP1LC3B, MAP2K4, MAP3K14, MAP3K8, MAP4K3, MAPRE1, MARCHF5, MARCHF6, MASTL, MBNL1, MBTPS1, MBTPS2, MCCC2, MCFD2, MCL1, MCMBP, MDH2, MDM2, MED13, MED13L, MED29, MEF2D, MEGF9, MEN1, MET, MFGE8, MFHAS1, MFSD6, MGST1, MGST3, MIA3, MIB1, MID1, MINDY2, MINPP1, MKRN1, MLKL, MMADHC, MOB1A, MORC3, MORC4, MORF4L1, MORF4L2, MPZL1, MRPL33, MRPL38, MRPS18B, MSL2, MSMO1, MTDH, MTF1, MTMR4, MTMR6, MTPN, MTUS1, MVP, MYD88, MYEF2, MYH9, MYL6, MYO10, MYO1C, MYO1E, NAA50, NACA, NAMPT, NBAS, NBN, NCEH1, NCOA7, NCOR1, NDC1, NDFIP1, NDST2, NDUFA13, NDUFA2, NDUFAB1, NDUFAF3, NDUFB3, NDUFB4, NDUFC1, NDUFS5, NDUFV2, NECTIN3, NEDD9, NEIL3, NELFB, NEMP1, NEO1, NFAT5, NFE2L1, NFE2L2, NFE2L3, NFIB, NFX1, NGRN, NHLRC3, NIPA2, NIPSNAP2, NMD3, NME2, NOLC1, NOMO1, NOP53, NPEPPS, NPM1, NPTN, NR3C1, NRAS, NRCAM, NRIP1, NRP1, NRP2, NSD1, NT5C3A, NT5E, NUCKS1, NUCLEOLIN, NUFIP2, NUP214, NUP50, NUS1, NUSAP1, NXPE3, OAS1, OASL, OAZ2, OCIAD1, OCLN, OPTN, ORC3, OS9, OSBPL9, OSMR, OSTC, P4HA1, PABPC1, PAICS, PAIP1, PAIP2, PAPPA, PARG, PARK7, PARP12, PARP14, PARP9, PATL1, PCDHA5, PCED1B, PCGF5, PCM1, PCNA, PCNX1, PCNX4, PCYOX1, PDCD6IP, PDE3A, PDE4D, PDGFRL, PDIA3, PDIA6, PDK4, PDLIM5, PDXK, PDZD8, PERP, PGAM1, PGAP4, PGD, PGK1, PGRMC1, PHACTR2, PHACTR4, PHC3, PHLDB2, PIEZO1, PIK3R1, PIKFYVE, PJA2, PKD2, PLEKHM2, PLIN2, PLIN3, PLK2, PLOD2, PLPP3, PLS3, PLSCR1, PLSCR4, PMAIP1, PML, PMP22, PNPT1, PODXL, POLR2B, POLR2K, PON2, POR, PPIA, PPM1D, PPP1CB, PPP1CC, PPP1R12C, PPP1R15B, PPP3R1, PPP6R1, PPT1, PRDX1, PRDX4, PRKAR1A, PRKD2, PRKD3, PROS1, PRPF6, PRR11, PRRC2C, PRSS23, PSAP, PSEN1, PSENEN, PSMA2, PSMA3, PSMA4, PSMD3, PSME1, PSME2, PSME4, PTBP1, PTBP3, PTEN, PTGS2, PTMA, PTMS, PTP4A1, PTPN11, PTPN9, PTPRF, PTPRK, PTPRS, PTTG1IP, PUM1, RAB10, RAB11A, RAB12, RAB14, RAB1A, RAB21, RAB27B, RAB35, RAB5C, RAD21, RAD50, RAI14, RAP1B, RASSF2, RASSF3, RBFOX2, RBM24, RBM25, RBM3, RBM33, RCN1, RCN2, RDH11, REEP5, REST, RHPN2, RICTOR, RIGI, RLIM, RND3, RNF103, RNF111, RNF145, RNF149, RNF213, RNF38, RO60, ROCK2, RPL10A, RPL11, RPL13, RPL13A, RPL17, RPL19, RPL21, RPL22, RPL23, RPL24, RPL27A, RPL28, RPL3, RPL30, RPL34, RPL35, RPL36A, RPL37, RPL38, RPL5, RPL6, RPL7, RPL7A, RPL7L1, RPL9, RPLP0, RPN2, RPS13, RPS16, RPS18, RPS19, RPS20, RPS21, RPS23, RPS24, RPS26, RPS27A, RPS27L, RPS3, RPS3A, RPS4X, RPS5, RPS6KA3, RPS8, RPSA, RRN3, RSAD2, RSPO3, RTN3, RTN4, RYK, S1PR3, SAMD8, SAMD9, SAR1B, SARAF, SART1, SCAMP1, SCARB2, SCD, SCPEP1, SCRN1, SDE2, SDF4, SEC11A, SEC22C, SEC61G, SEC62, SEC63, SECISBP2L, SEL1L, SELENOI, SEMA3C, SEPTIN11, SEPTIN2, SEPTIN7, SERF2, SERINC1, SERINC3, SERINC5, SERPINB1, SERPINE1, SESTD1, SET, SETD7, SETX, SF3B3, SF3B6, SFMBT2, SFRP1, SFXN1, SGCE, SGMS1, SH3BP4, SHANK2, SHMT1, SINHCAF, SKP1, SLC12A2, SLC12A6, SLC16A1, SLC17A5, SLC20A1, SLC23A2, SLC25A3, SLC25A36, SLC25A6, SLC27A1, SLC27A2, SLC2A1, SLC2A12, SLC30A1, SLC30A7, SLC35A5, SLC35D1, SLC35E3, SLC35F5, SLC35F6, SLC36A1, SLC37A3, SLC38A1, SLC38A2, SLC39A10, SLC39A11, SLC39A9, SLC41A2, SLC44A1, SLC49A4, SLC4A7, SLC50A1, SLC6A15, SLC71A1, SLC71A2, SLC7A1, SLC7A11, SLC8B1, SLC9A6, SLCO1B3, SLK, SMAD2, SMARCE1, SMCHD1, SMG1, SMIM14, SNORC, SNRNP200, SNX17, SNX19, SOCS5, SORT1, SOS1, SOX9, SP100, SP3, SPCS2, SPPL2A, SPRED1, SPRY4, SPSB1, SPTBN1, SPTLC2, SQLE, SQSTM1, SRC, SREBF2, SRGAP2B, SRGN, SRPRA, SRSF1, SRSF2, SRSF9, SS18L2, ST3GAL5, ST8SIA4, STAG2, STAMBP, STAT1, STAT6, STAU1, STIM1, STOM, STRN3, STRN4, STS, STT3B, STX4, SUCO, SUN2, SUPT4H1, SVEP1, SYAP1, SYNCRIP, SYNE2, SYPL1, SYT1, SZRD1, TAF1B, TAGLN2, TALDO1, TAOK1, TAP1, TAPBP, TAX1BP1, TBC1D20, TBPL1, TCEA1, TCEAL1, TDRD7, TEAD1, TENT5A, TFG, TFPI, TFPI2, TFRC, TGFB2, TGFBR1, TGOLN2, THUMPD1, TIMP2, TJP1, TLE3, TLR3, TM2D2, TM4SF1, TM4SF18, TM9SF3, TMA7, TMBIM6, TMC7, TMCO1, TMED10, TMED2, TMED7, TMED8, TMEM106B, TMEM123, TMEM128, TMEM144, TMEM14C, TMEM167A, TMEM181, TMEM245, TMEM260, TMEM41B, TMEM50A, TMEM59, TMEM60, TMEM64, TMEM65, TMEM87A, TMEM87B, TMEM9B, TMOD3, TMPO, TMSB10, TMTC3, TMX1, TMX2, TMX3, TMX4, TNFAIP3, TNFRSF10B, TNFRSF21, TNFSF10, TNFSF9, TNIP1, TNKS, TNKS2, TNS3, TOB1, TOM1L1, TOMM20, TOMM7, TOMM70, TOR1AIP1, TOR1B, TOX4, TPM4, TRAM1, TRAM2, TRIM14, TRIM16, TRIM22, TRIM44, TRIM5, TRIM56, TRIM6, TRMT112, TRMT5, TRPM7, TSC22D1, TSG101, TSPAN3, TSPAN4, TWF1, TWSG1, TXN, TXNDC12, TXNDC15, TXNRD1, TYMS, UBA5, UBALD1, UBE2B, UBE2D1, UBE2D3, UBE2E1, UBE2E3, UBE2I, UBE2Z, UBFD1, UBL3, UBN1, UBP1, UBQLN1, UBR4, UBXN2A, UBXN4, UCHL1, UGCG, UGDH, UGGT1, UHMK1, UNC50, UQCRB, UQCRFS1, URI1, USO1, USP40, VAMP7, VDAC1, VEZT, VLDLR, VPS11, VPS35, VPS54, VTI1B, WARS1, WASHC4, WDR35, XBP1, XIAP, XPO1, XRN1, XRN2, YES1, YIF1A, YIPF5, YTHDF3, YWHAZ, YY1, ZBED5, ZBTB21, ZBTB38, ZBTB41, ZBTB44, ZBTB7B, ZDHHC13, ZDHHC21, ZDHHC5, ZDHHC9, ZFAND3, ZFAND5, ZFAND6, ZFHX3, ZFP36, ZFP36L1, ZFP36L2, ZFP91, ZFR, ZMIZ1, ZMPSTE24, ZNF207, ZNF292, ZNF618, ZNRF3
